Gene lists read by software from the paper's tables and supplementary files (Rummagene). Names were converted to human gene symbols, whatever the organism studied; row order is not kept.

Genes (5): C2 C3 C4A C5 C6
Column: 41598_2021_Article_95792.nxml--Treatment
Caption: is affected by nitrogen and soil moisture conditions. The result is showed in Table **1**  Effect of limited irrigation on sugar content of sugar beet at various growth stages2016C1C2C3C4C5C62017

Paper: PMC8371139
